Paper: PMC3853472
Source: Rummagene, which extracts columns of genes from supplementary tables. Genes are given as human symbols even where the study used another organism, and not in the table's order.

Column: 1471-2180-13-224.pdf-0-ID
Genes (6): CENPX, DIO3, DIO2, ACKR2, MAB21L3, UBA7
